Paper: PMC9478589
Gene lists read by software from the paper's tables and supplementary files (Rummagene). Names were converted to human gene symbols, whatever the organism studied; row order is not kept.

Column: fcell-10-965076.nxml--Unnamed_2
Caption: or ≤0.8 and an associated p-value <0.05 could correspond to potential differentially regulated proteins (**Table 2**)  Proteins differentially regulated in spermatozoa capacitated in the presence of chloramphenicol (CP) or cycloheximide (CHX)Protein NameGlutamine-rich protein 2PRSS12LRRC37A2DBISPACA7FUNDC2GARIN5BGFERCCDC27NUP35RAB14SEPTIN4CHCHD6TSBP1TOMM34SPATC1TEX55REEP6IQCNEQTNC2orf88Serum amyloid A proteinPlatelet-activating factor acetylhydrolase IB subunit betaHINT3Rab GDP dissociation inhibitorHornerinLONP1
Genes (22): TEX55, RAB14, CCDC27, FUNDC2, SPACA7, AKAP19, SPATC1, GFER, IQCN, SEPTIN4, TOMM34, LONP1, LRRC37A2, PRSS12, REEP6, CHCHD6, TSBP1, EQTN, GARIN5B, DBI, HINT3, NUP35
